Paper: PMC12847351
Source: Rummagene, which extracts columns of genes from supplementary tables. Genes are given as human symbols even where the study used another organism, and not in the table's order.

Column: Datasheet1.docx-2-Gene
Genes (7): DDIT3 PKM FN1 EP300 CDKN1A SOD2 CTSD
